Paper: PMC12068703
Source: Rummagene, which extracts columns of genes from supplementary tables. Genes are given as human symbols even where the study used another organism, and not in the table's order.

Column: pone.0323002.s013.xlsx-Sheet1-Supplementary_Table_S2_The_list_of_mitochondrial-related_genes
Genes (1986): AADAT AARS1 AARS2 AASS ABAT ABCA9 ABCB10 ABCB6 ABCB7 ABCB8 ABCD1 ABCD2 ABCD3 ABCE1 ABCF2 ABCG1 ABCG2 ABHD10 ABHD11 ABHD4 ABHD5 ABHD6 ABHD8 ABL1 ABLIM3 ACAA1 ACAA2 ACACA ACACB ACAD10 ACAD11 ACAD8 ACAD9 ACADL ACADM ACADS ACADSB ACADVL ACAT1 ACAT2 ACBD3 ACBD6 ACBD7 ACCS ACE ACE2 ACLY ACO1 ACO2 ACOD1 ACOT1 ACOT11 ACOT12 ACOT13 ACOT2 ACOT7 ACOT9 ACP6 ACSBG2 ACSF2 ACSF3 ACSL1 ACSL3 ACSL4 ACSL5 ACSL6 ACSM1 ACSM2A ACSM2B ACSM3 ACSM4 ACSM5 ACSM6 ACSS1 ACSS2 ACSS3 ACTR10 ADAM28 ADAP2 ADCK1 ADCK2 ADCK5 ADCY10 ADH5 ADHFE1 ADORA2A ADPRS ADSS2 AFG1L AFG2A AFG3L2 AGBL4 AGK AGMAT AGPAT4 AGPAT5 AGPS AGTPBP1 AGTR1 AGTR2 AGXT AGXT2 AHCYL1 AIFM1 AIFM2 AIFM3 AIM2 AIP AK2 AK3 AK4 AK9 AKAP1 AKAP10 AKAP8 AKR1B10 AKR1B15 AKR7A2 AKT1 AKT2 AKT3 ALAS1 ALAS2 ALB ALDH18A1 ALDH1B1 ALDH1L1 ALDH1L2 ALDH2 ALDH3A2 ALDH4A1 ALDH5A1 ALDH6A1 ALDH7A1 ALDH9A1 ALKBH1 ALKBH3 ALKBH7 ALOX12 AMACR AMBRA1 AMMECR1 AMT ANGEL2 ANK2 ANKRD37 ANTKMT ANXA1 ANXA6 AP3B1 APEX1 APEX2 APH1A APOO APOOL AQP8 ARAF ARF5 ARG1 ARG2 ARGLU1 ARID4B ARIH2 ARL2 ARL2BP ARL6IP5 ARMC1 ARMC10 ARMCX1 ARMCX2 ARMCX3 ARMCX6 ARMS2 ARRB2 ARSB ASAH2 ASB9 ASPNAT ASS1 ATAD1 ATAD3A ATAD3B ATAD3C ATCAY ATF2 ATG12 ATG13 ATG14 ATG2A ATG2B ATG3 ATG4D ATG5 ATG7 ATG9A ATG9B ATP13A2 ATP23 ATP2A1 ATP5F1A ATP5F1B ATP5F1C ATP5F1D ATP5F1E ATP5IF1 ATP5MC1 ATP5MC2 ATP5MC3 ATP5ME ATP5MF ATP5MF-PTCD1 ATP5MG ATP5MGL ATP5MJ ATP5MK ATP5PB ATP5PD ATP5PF ATP5PO ATP7A ATP7B ATPAF1 ATPAF2 ATPSCKMT ATXN3 AUH AURKAIP1 AVP AZIN2 BAD BAG3 BAG4 BAG5 BAK1 BAP1 BAX BBC3 BBOX1 BCAP31 BCAT1 BCAT2 BCKDHA BCKDHB BCKDK BCL2 BCL2A1 BCL2L1 BCL2L10 BCL2L11 BCL2L13 BCL2L2 BCLAF3 BCO2 BCS1L BDH1 BDNF BECN1 BHLHA15 BID BIK BLID BLOC1S1 BLOC1S2 BMF BNIP1 BNIP3 BNIP3L BOK BOLA1 BOLA3 BPHL BRAT1 BRD8 BRI3BP BRINP3 BSG BTD C10orf67 C10orf88 C11orf65 C14orf119 C15orf61 C15orf62 C19orf12 C1QBP C2orf69 C5orf63 C6orf136 C8orf82 C9orf72 CA5A CA5B CABS1 CALM1 CALM3 CAMK2A CAMK4 CAMKK2 CAMKMT CAPN1 CAPN10 CAPN2 CAPRIN2 CARD19 CARM1 CARS2 CASP1 CASP14 CASP2 CASP3 CASP4 CASP7 CASP8 CASP8AP2 CASP9 CASQ1 CAT CAV2 CAV3 CAVIN1 CBR3 CBR4 CCAR2 CCDC127 CCDC51 CCDC90B CCK CCL27 CCM2 CCN6 CCNB1 CCR7 CDC25C CDC37 CDK1 CDK5 CDK5RAP1 CDS2 CEBPA CEBPZOS CEND1 CEP89 CERT1 CFAP410 CFAP91 CGAS CHCHD1 CHCHD10 CHCHD2 CHCHD3 CHCHD4 CHCHD5 CHCHD6 CHCHD7 CHD9 CHDH CHKB CHPF CHPT1 CIAPIN1 CIBAR1 CIDEA CIDEB CISD1 CISD2 CISD3 CKMT1A CKMT1B CKMT2 CLIC1 CLIC4 CLN8 CLPB CLPP CLPX CLU CLUH CLYBL CMC1 CMC2 CMC4 CMPK2 CNP CNR1 COA1 COA3 COA4 COA5 COA6 COA7 COA8 COASY COL7A1 COMT COMTD1 COQ10A COQ10B COQ2 COQ3 COQ4 COQ5 COQ6 COQ7 COQ8A COQ8B COQ9 COX10 COX11 COX14 COX15 COX16 COX17 COX18 COX19 COX20 COX4I1 COX4I2 COX5A COX5B COX6A1 COX6A2 COX6B1 COX6B2 COX6C COX7A1 COX7A2 COX7A2L COX7B COX7B2 COX7C COX8A COX8C COXFA4 COXFA4L2 COXFA4L3 CPNE3 CPOX CPS1 CPT1A CPT1B CPT1C CPT2 CRAT CREB1 CREB3L4 CREBBP CREBZF CRLS1 CROT CRTC1 CRTC2 CRTC3 CRY1 CRYAB CRYZ CS CSKMT CSNK2A2 CTNS CTSK CTSL CTTN CWC15 CXADR CYB5A CYB5B CYB5R1 CYB5R3 CYBA CYBB CYC1 CYCS CYP11A1 CYP11B1 CYP11B2 CYP1A1 CYP1B1 CYP24A1 CYP27A1 CYP27B1 CYP27C1 CYP2D6 CYP2D7 CYP2E1 CYP2U1 CYRIB D2HGDH DAO DAOA DAP3 DARS2 DBI DBT DCAF8 DCAKD DCK DCN DCPS DCTPP1 DCXR DDAH2 DDHD1 DDHD2 DDIT3 DDIT4 DDX1 DDX21 DDX28 DDX6 DECR1 DEGS1 DELE1 DEPP1 DGAT2 DGLUCY DGUOK DHFR DHFR2 DHODH DHRS1 DHRS13 DHRS2 DHRS4 DHRS7B DHTKD1 DHX30 DHX32 DHX36 DIABLO DIMT1 DIP2A DISC1 DLAT DLD DLGAP5 DLST DMAC1 DMAC2 DMAC2L DMGDH DMPK DNA2 DNAJA1 DNAJA3 DNAJC11 DNAJC15 DNAJC19 DNAJC28 DNAJC30 DNAJC4 DNAJC5 DND1 DNLZ DNM1 DNM1L DNM2 DNM3 DNMT1 DOK7 DTYMK DUS2 DUSP18 DUSP21 DUT DYNLL1 DYNLT1 E2F1 EARS2 ECH1 ECHDC1 ECHDC2 ECHDC3 ECHS1 ECI1 ECI2 ECSIT EFHD1 EHHADH ELAC2 ELAVL1 ELK1 ELK3 ENDOG ENOSF1 ENY2 EP300 EPAS1 EPHA4 EPHX2 ERAL1 ERBB4 ERCC6L2 ERN1 ESR2 ESRRA ETFA ETFB ETFBKMT ETFDH ETFRF1 ETHE1 ETNPPL EXD2 EXOG EYA2 FABP1 FADS1 FAHD1 FAHD2A FAM110B FAM124B FAM162A FAM185A FANCG FARS2 FASN FASTK FASTKD1 FASTKD2 FASTKD3 FASTKD4 FASTKD5 FATE1 FBXL4 FBXO7 FBXW7 FDPS FDX1 FDX2 FDXR FECH FEN1 FEZ1 FGR FH FHIT FIBP FIS1 FKBP10 FKBP4 FKBP8 FLAD1 FLCN FLVCR1 FMC1 FNIP1 FOXK2 FOXO1 FOXO3 FOXRED1 FPGS FTH1 FTMT FUNDC1 FUNDC2 FUS FXN FYN FZD5 FZD9 G0S2 G6PD GABARAP GABARAPL1 GABARAPL2 GABPA GABPB1 GADD45GIP1 GARS1 GATB GATC GATD3 GATM GBA1 GCAT GCDH GCK GCKR GCLM GCSH GDAP1 GFER GFM1 GFM2 GGCT GHITM GIMAP8 GIT1 GJA1 GK GK2 GK5 GLDC GLOD4 GLRX2 GLRX5 GLS GLS2 GLUD1 GLUD2 GLUL GLYAT GLYATL1 GLYATL1B GLYATL2 GLYATL3 GLYCTK GNE GNPAT GNRH1 GOLPH3 GOT1 GOT2 GPAA1 GPAM GPAT2 GPD2 GPER1 GPN1 GPS2 GPT2 GPX1 GPX4 GRAMD4 GRHPR GRPEL1 GRPEL2 GRSF1 GSK3A GSK3B GSR GSTK1 GSTP1 GSTZ1 GTF3C4 GTPBP10 GTPBP3 GTPBP6 GTPBP8 GUF1 GUK1 GYG1 GZMB H6PD HADH HADHA HADHB HAGH HAO2 HAP1 HARS1 HARS2 HAUS3 HAX1 HCCS HCFC1 HCLS1 HDAC3 HDAC6 HDHD3 HDHD5 HEATR1 HEBP1 HEBP2 HELZ2 HEMK1 HGF HIBADH HIBCH HIF1A HIF3A HIGD1A HIGD1B HIGD1C HIGD2A HIGD2B HINT1 HINT2 HINT3 HIP1R HIVEP1 HJURP HK1 HK2 HK3 HKDC1 HLCS HMGA1 HMGCL HMGCS2 HMGN5 HOGA1 HPDL HPS4 HRK HS1BP3 HSCB HSD17B10 HSD17B12 HSD17B4 HSD17B8 HSD3B1 HSD3B2 HSDL1 HSDL2 HSP90AA1 HSP90AB1 HSPA13 HSPA1A HSPA1B HSPA1L HSPA4 HSPA5 HSPA9 HSPD1 HSPE1 HTATIP2 HTD2 HTRA2 HTT HUWE1 HYKK IAPP IARS2 IBA57 IDE IDH1 IDH2 IDH3A IDH3B IDH3G IDI1 IFI27 IFI27L1 IFI27L2 IFI6 IFIH1 IFIT2 IFIT3 IGF1 IKBKE IL1B IL6 ILF3 IMMP1L IMMP2L IMMT INF2 IQCN IREB2 IRF3 IRF7 IRGM ISCA1 ISCA2 ISCU ISOC2 IVD JARID2 JTB JUN KANK2 KARS1 KAT2A KCNJ11 KCNJ8 KDR KGD4 KIF1B KIFBP KLC2 KLK6 KMO KRAS KYAT1 KYAT3 KYNU L2HGDH LACTB LACTB2 LAP3 LARS2 LDHAL6B LDHB LDHD LEPROT LETM1 LETM2 LETMD1 LGALS3 LIAS LIG1 LIG3 LIPF LIPT1 LIPT2 LMAN1 LOC102724023 LONP1 LPIN1 LRPPRC LRRC10 LRRC59 LRRK1 LRRK2 LTAP1 LYN LYPLA1 LYPLAL1 LYRM1 LYRM2 LYRM4 LYRM7 LYRM9 MACC1 MACROD1 MAFF MAIP1 MALSU1 MAN2A1 MAOA MAOB MAP1B MAP1LC3A MAP1LC3B MAP1LC3B2 MAP1LC3C MAP1S MAP2K1 MAP2K2 MAPK1 MAPK10 MAPK11 MAPK12 MAPK14 MAPK3 MAPK8 MAPK8IP1 MAPK9 MAPT MARCHF5 MARK1 MARK2 MARS2 MAVS MCAT MCCC1 MCCC2 MCCD1 MCEE MCL1 MCRIP2 MCU MCUB MCUR1 MDH1 MDH2 ME1 ME2 ME3 MECR MED1 MEF2A MEF2C MEF2D METAP1D METTL15 METTL17 METTL4 METTL5 METTL8 MFF MFN1 MFN2 MGARP MGME1 MGST1 MGST3 MICALL2 MICOS10 MICOS13 MICU1 MICU2 MICU3 MID1IP1 MIEF1 MIEF2 MIGA1 MIGA2 MIMS1 MIMS2 MIPEP MISO1 MIX23 MLLT11 MLXIP MLYCD MMAA MMAB MMADHC MMP1 MMP2 MMP9 MMUT MOAP1 MOBP MOCS1 MPC1 MPC1L MPC2 MPG MPST MPV17 MPV17L MPV17L2 MRM1 MRM2 MRM3 MRPL1 MRPL10 MRPL11 MRPL12 MRPL13 MRPL14 MRPL15 MRPL16 MRPL17 MRPL18 MRPL19 MRPL2 MRPL20 MRPL21 MRPL22 MRPL23 MRPL24 MRPL27 MRPL28 MRPL3 MRPL30 MRPL32 MRPL33 MRPL34 MRPL35 MRPL36 MRPL37 MRPL38 MRPL39 MRPL4 MRPL40 MRPL41 MRPL42 MRPL43 MRPL44 MRPL45 MRPL46 MRPL47 MRPL48 MRPL49 MRPL50 MRPL51 MRPL52 MRPL53 MRPL54 MRPL55 MRPL57 MRPL58 MRPL9 MRPS10 MRPS11 MRPS12 MRPS14 MRPS15 MRPS16 MRPS17 MRPS18A MRPS18B MRPS18C MRPS2 MRPS21 MRPS22 MRPS23 MRPS24 MRPS25 MRPS26 MRPS27 MRPS28 MRPS30 MRPS31 MRPS33 MRPS34 MRPS35 MRPS5 MRPS6 MRPS7 MRPS9 MRRF MRS2 MSRA MSRB2 MSRB3 MSTO1 MT-ATP6 MT-ATP8 MT-CO1 MT-CO2 MT-CO3 MT-CYB MT-ND1 MT-ND2 MT-ND3 MT-ND4 MT-ND4L MT-ND5 MT-ND6 MTARC1 MTARC2 MTCH1 MTCH2 MTERF1 MTERF2 MTERF3 MTERF4 MTFMT MTFP1 MTFR1 MTFR1L MTFR2 MTG1 MTG2 MTHFD1 MTHFD1L MTHFD2 MTHFD2L MTHFS MTIF2 MTIF3 MTLN MTM1 MTO1 MTOR MTPAP MTRES1 MTRF1 MTRF1L MTRFR MTUS1 MTX1 MTX2 MTX3 MUL1 MUTYH MX1 MX2 MXD1 MYCBP MYEF2 MYG1 MYH14 MYH7 MYL10 MYO19 MYOC MYOM2 NACC2 NADK2 NAGS NAIF1 NAMPT NAPG NARS2 NAXD NAXE NBR1 NCBP1 NCOA1 NCOA2 NCOA6 NCOR1 NCSTN NDFIP2 NDRG4 NDUFA1 NDUFA10 NDUFA11 NDUFA12 NDUFA13 NDUFA2 NDUFA3 NDUFA5 NDUFA6 NDUFA7 NDUFA8 NDUFA9 NDUFAB1 NDUFAF1 NDUFAF2 NDUFAF3 NDUFAF4 NDUFAF5 NDUFAF6 NDUFAF7 NDUFAF8 NDUFB1 NDUFB10 NDUFB11 NDUFB2 NDUFB3 NDUFB4 NDUFB5 NDUFB6 NDUFB7 NDUFB8 NDUFB9 NDUFC1 NDUFC2 NDUFC2-KCTD14 NDUFS1 NDUFS2 NDUFS3 NDUFS4 NDUFS5 NDUFS6 NDUFS7 NDUFS8 NDUFV1 NDUFV2 NDUFV3 NEB NECTIN2 NEFL NENF NEU4 NFKB1 NFKB2 NFS1 NFU1 NGB NGDN NGRN NIF3L1 NIPSNAP1 NIPSNAP2 NIPSNAP3A NIPSNAP3B NIT1 NIT2 NLN NLRP5 NLRX1 NME1 NME2 NME3 NME4 NME6 NMNAT2 NMNAT3 NMT1 NNT NOA1 NOC3L NOCT NOD2 NOL3 NOL6 NOL7 NOS1 NOS1AP NOS3 NOX1 NOX4 NPEPPS NR1D1 NR3C1 NR4A1 NRDC NRF1 NRGN NRP1 NSUN2 NSUN3 NSUN4 NT5DC2 NT5DC3 NT5M NTHL1 NTSR1 NUBPL NUDT1 NUDT13 NUDT19 NUDT2 NUDT5 NUDT6 NUDT8 NUDT9 OAS1 OAT OCIAD1 OCIAD2 OGDH OGDHL OGG1 OGT OLFM4 OMA1 OPA1 OPA3 OPRD1 OPTN OSBPL1A OSGEPL1 OTC OXA1L OXCT1 OXCT2 OXLD1 OXNAD1 OXR1 OXSM P2RY1 P2RY12 P4HA1 PABPC5 PACS2 PAGE4 PAICS PAK5 PAM16 PANK2 PARG PARK7 PARL PARP1 PARP9 PARS2 PC PCBD2 PCCA PCCB PCF11 PCK1 PCK2 PCTP PDCD5 PDE12 PDE2A PDF PDHA1 PDHA2 PDHB PDHX PDK1 PDK2 PDK3 PDK4 PDP1 PDP2 PDPN PDPR PDSS1 PDSS2 PDZD8 PECR PEMT PERM1 PERP PET100 PET117 PEX11B PEX5 PFDN2 PFDN4 PGAM5 PGR PGRMC1 PGS1 PHB1 PHB2 PHYH PHYKPL PI4K2A PI4KB PICK1 PID1 PIF1 PIGBOS1 PIN1 PIN4 PINK1 PINX1 PIP5KL1 PISD PITRM1 PKM PLA2G2A PLA2G4A PLA2G4B PLA2G4C PLA2G4F PLA2G6 PLAUR PLD6 PLEKHN1 PLGRKT PLIN5 PLN PLPBP PLSCR3 PM20D1 PMAIP1 PMPCA PMPCB PNKD PNKP PNPLA4 PNPLA8 PNPO PNPT1 POLB POLDIP2 POLG POLG2 POLQ POLR1G POLRMT POU5F1 POU5F1B PPA2 PPARA PPARGC1A PPARGC1B PPIF PPM1B PPM1E PPM1K PPOX PPP1CC PPP1R13B PPP1R15A PPP2CA PPP2CB PPP2R1A PPP2R2B PPP2R3C PPP3CA PPP3CC PPP3R1 PPP6C PPRC1 PPTC7 PRDX2 PRDX3 PRDX4 PRDX5 PRDX6 PRELID1 PRELID2 PRELID3A PRELID3B PREPL PRIMPOL PRKAA1 PRKAA2 PRKAB1 PRKAB2 PRKACA PRKAG1 PRKAG2 PRKAG3 PRKCA PRKCD PRKCE PRKN PRMT6 PRODH PRODH2 PRORP PRSS35 PRXL2A PSEN1 PSEN2 PSMB4 PSMD10 PTCD1 PTCD2 PTCD3 PTEN PTGES2 PTGR3 PTPMT1 PTPN1 PTPN11 PTRH1 PTRH2 PTS PUS1 PUS10 PUSL1 PXMP2 PXMP4 PYCARD PYCR1 PYCR2 PYROXD2 PYURF QARS1 QDPR QRSL1 QTRT1 QTRT2 RAB11FIP3 RAB11FIP5 RAB24 RAB29 RAB32 RAB38 RAB3A RAB40AL RAB5IF RAC2 RACK1 RAD51 RAD51C RAF1 RANBP2 RAP1GDS1 RARS2 RB1 RB1CC1 RBFA RCC1L RDH13 RDH14 RECQL4 REEP1 RELA REXO2 RFK RGS2 RHBDD1 RHOT1 RHOT2 RHOU RIDA RIGI RIPK1 RMDN1 RMDN2 RMDN3 RMND1 RNASEH1 RNASEL RNASET2 RNF122 RNF144B RNF185 RNF186 RNF31 RNF41 RNF5 ROMO1 RPIA RPS27A RPS3 RPS6KA6 RPS6KB1 RPUSD3 RPUSD4 RRM2B RSAD1 RSAD2 RTL10 RTN4IP1 RUMY1 RXRA S1PR4 SACS SAE1 SAMM50 SARDH SARM1 SARS2 SCCPDH SCO1 SCO2 SCP2 SDHA SDHAF1 SDHAF2 SDHAF3 SDHAF4 SDHB SDHC SDHD SDR39U1 SDS SDSL SECISBP2 SELENOO SEPTIN4 SERAC1 SERHL2 SESN2 SETD9 SFN SFXN1 SFXN2 SFXN3 SFXN4 SFXN5 SGK1 SH3BP5 SH3GLB1 SHARPIN SHC1 SHMT2 SIAH3 SIRT1 SIRT2 SIRT3 SIRT4 SIRT5 SIRT7 SLC11A2 SLC19A3 SLC22A4 SLC22A5 SLC25A1 SLC25A10 SLC25A11 SLC25A12 SLC25A13 SLC25A14 SLC25A15 SLC25A16 SLC25A18 SLC25A19 SLC25A2 SLC25A20 SLC25A21 SLC25A22 SLC25A23 SLC25A24 SLC25A25 SLC25A26 SLC25A27 SLC25A28 SLC25A29 SLC25A3 SLC25A30 SLC25A31 SLC25A32 SLC25A33 SLC25A34 SLC25A35 SLC25A36 SLC25A37 SLC25A38 SLC25A39 SLC25A4 SLC25A40 SLC25A41 SLC25A42 SLC25A43 SLC25A44 SLC25A45 SLC25A46 SLC25A47 SLC25A48 SLC25A5 SLC25A51 SLC25A52 SLC25A53 SLC25A6 SLC27A1 SLC27A3 SLC2A1 SLC2A4 SLC30A9 SLC34A1 SLC35F6 SLC39A8 SLC3A1 SLC44A1 SLC44A2 SLC4A5 SLC8A1 SLC8A3 SLC8B1 SLC9A1 SLC9B2 SLIRP SLIT3 SMARCD3 SMCP SMDT1 SMIM20 SMIM8 SMURF1 SNAP23 SNAP29 SNCA SND1 SNN SNPH SOD1 SOD2 SORD SOX10 SOX4 SP1 SP140 SPART SPAST SPATA18 SPATA19 SPATA20 SPATA7 SPG7 SPHK2 SPHKAP SPIRE1 SPNS1 SPR SPRYD4 SPTLC2 SQOR SQSTM1 SRC SREBF1 SREBF2 SRI SSBP1 STAP1 STAR STARD13 STARD3 STARD7 STAT2 STING1 STK11 STMP1 STOM STOML2 STOX1 STPG1 STX17 STXBP1 STYXL1 SUCLA2 SUCLG1 SUCLG2 SUGCT SUOX SUPV3L1 SURF1 SYBU SYNE2 SYNJ2BP TACO1 TAMM41 TARDBP TARS2 TAT TBK1 TBL1X TBL1XR1 TCAIM TCHP TCL1A TDRD7 TDRKH TEFM TERT TEX10 TFAM TFAP2C TFAP4 TFB1M TFB2M TFDP1 TFDP2 TFRC TGM2 TGS1 TH THEM4 THEM5 THG1L THNSL1 THOP1 THRSP TICAM1 TIGAR TIMCC TIMM10 TIMM10B TIMM13 TIMM17A TIMM17B TIMM21 TIMM22 TIMM23 TIMM23B TIMM29 TIMM44 TIMM50 TIMM8A TIMM8B TIMM9 TIMMDC1 TK2 TLE6 TLR3 TLR7 TMBIM6 TMEM102 TMEM11 TMEM126A TMEM126B TMEM135 TMEM143 TMEM14A TMEM14B TMEM14C TMEM177 TMEM186 TMEM205 TMEM65 TMEM70 TMEM71 TMEM8B TMLHE TMPRSS2 TMX2 TNFRSF1A TNFSF10 TNRC18 TOMM20 TOMM20L TOMM22 TOMM34 TOMM40 TOMM40L TOMM5 TOMM6 TOMM7 TOMM70 TOP1MT TOP3A TP53 TP53AIP1 TP53BP2 TP63 TP73 TPPP TRAF3 TRAF3IP3 TRAF6 TRAK1 TRAK2 TRAP1 TREM2 TRIAP1 TRIM14 TRIM31 TRIM39 TRIT1 TRMT1 TRMT10A TRMT10B TRMT10C TRMT2B TRMT5 TRMT61B TRMU TRNT1 TRUB1 TRUB2 TSC2 TSFM TSPO TSPOAP1 TST TSTD1 TTC19 TTN TUFM TUSC2 TUSC3 TWNK TXN2 TXNIP TXNRD1 TXNRD2 TXNRD3 TYMP TYMS UBA1 UBA52 UBB UBC UBE2D3 UBE2J2 UBE2L3 UBIAD1 UBL4B UBL5 UCP1 UCP2 UCP3 ULK1 UNG UQCC1 UQCC2 UQCC3 UQCC4 UQCC6 UQCR10 UQCR11 UQCRB UQCRC1 UQCRC2 UQCRFS1 UQCRH UQCRHL UQCRQ URI1 UROS USP15 USP30 USP36 USP46 USP48 UXT VAMP1 VARS2 VASN VAT1 VCP VDAC1 VDAC2 VDAC3 VHL VPS11 VPS13A VPS13C VPS13D VPS35 VRK2 VWA8 WARS2 WASF1 WDR26 WDR35 WDR45 WDR45B WDR81 WDR93 WIPI1 WIPI2 WWOX XAF1 XPC XPNPEP3 XRCC3 YARS2 YBEY YJEFN3 YKT6 YME1L1 YRDC YWHAB YWHAE YWHAG YWHAH YWHAQ YWHAZ ZBED3 ZBTB6 ZDHHC6 ZDHHC8 ZFYVE1 ZMIZ2 ZNF205 ZNF217

Column: pone.0323002.s014.xlsx-Sheet1-gene
Genes (263): AASS ABCG1 ACACB ACAD10 ACAD11 ACADM ACBD7 ACLY ACSL5 ADAM28 ADH5 AHCYL1 AK4 ALDH18A1 ALDH2 ALDH3A2 AMT ANXA1 ARL6IP5 ARMC1 ASB9 ASPNAT ASS1 ATP13A2 ATP5F1D ATP7B BAG4 BAK1 BBC3 BBOX1 BCKDHB BCL2A1 BCL2L1 BCL2L11 BHLHA15 BSG CARS2 CDC25C CDK1 CDK5RAP1 CEBPA CFAP410 CHCHD3 CHCHD7 CHDH CHKB CKMT1B CMC4 CMPK2 COA5 COASY COX16 COX20 COX4I1 COX4I2 COX7A1 CPNE3 CRAT CREB3L4 CYBA CYP2D6 DCAKD DEGS1 DGAT2 DGLUCY DHRS7B DLGAP5 DNA2 DNAJC4 DUSP18 E2F1 ECI1 ELAC2 ENDOG ERBB4 EYA2 FASTKD1 FASTKD3 FDXR FMC1 FPGS FUNDC2 GCDH GFM2 GIMAP8 GLDC GLYATL2 GOT2 GPN1 GPS2 GPX4 GRPEL2 GSTZ1 GTPBP8 GZMB HARS2 HIF3A HIP1R HJURP HK1 HMGA1 HMGCL HPS4 HSD17B4 HSDL2 HSP90AB1 HSPD1 IGF1 IMMT KIF1B KLK6 KRAS LRPPRC LYPLA1 LYRM9 MACC1 MACROD1 MAIP1 MAOB MCAT MCCC1 MDH1 ME1 METTL8 MGARP MLLT11 MMAA MMP1 MMP9 MPST MRPL13 MRPL15 MRPL3 MRPL36 MRPL37 MRPL43 MRPL47 MRPL48 MRPS10 MRPS22 MTERF3 MTFP1 MTFR1L MTFR2 MTIF2 MX1 MX2 MXD1 MYCBP NADK2 NAMPT NARS2 NAXE NDUFA13 NDUFA6 NDUFAF6 NDUFB5 NDUFC1 NFKB1 NIF3L1 NIPSNAP3B NLRX1 NME3 NNT OAS1 OCIAD2 OPA1 OXNAD1 OXSM P2RY1 PCCB PDK1 PDZD8 PECR PEMT PHYH PLA2G4B PLA2G4F PNPT1 POLB POLDIP2 POLQ PPIF PPP2R3C PRELID3B PRKAB1 PRKCE PRMT6 PSEN1 PTPMT1 PYCARD PYURF QTRT2 RAB11FIP5 RAB29 RAB32 RAC2 RB1CC1 RNF122 RNF5 RSAD2 S1PR4 SAMM50 SCO2 SFN SFXN1 SIRT3 SLC11A2 SLC25A19 SLC25A23 SLC25A35 SLC25A44 SLC25A45 SLC2A1 SLC2A4 SLC44A1 SND1 SPAST SPATA18 SPIRE1 SQOR SREBF1 STARD3 STARD7 STPG1 SUGCT SUOX TBL1XR1 TDRKH THOP1 TIMM50 TIMM8B TLE6 TLR3 TMEM102 TMEM14A TMEM205 TMEM65 TMPRSS2 TNFRSF1A TNFSF10 TOMM40L TOMM6 TP53 TP53BP2 TP73 TRAF6 TRAK1 TRMT10A TRMT10C TST UNG URI1 VASN VWA8 WASF1 WDR81 WIPI2 YBEY YWHAB YWHAE YWHAQ YWHAZ
